Paper: PMC9768178
Gene lists read by software from the paper's tables and supplementary files (Rummagene). Names were converted to human gene symbols, whatever the organism studied; row order is not kept.

Column: Table_1.docx-0-Gene_name
Caption: following the manufacturers’ protocols. Primers were supplied by QIAGEN and are listed in the **Supplementary Table S1**  Click here for additional data file
Genes (5): CHEK1 GAPDH CCNB1 CDK1 PLK1
